Paper: PMC3263718
Gene lists read by software from the paper's tables and supplementary files (Rummagene). Names were converted to human gene symbols, whatever the organism studied; row order is not kept.

Column: PHARMACEUTICS2011-627623.nxml--Batch_code
Genes (7): F7 F5 F2 ATP5PF F9 F8 F3
